Paper: PMC5148839
Gene lists read by software from the paper's tables and supplementary files (Rummagene). Names were converted to human gene symbols, whatever the organism studied; row order is not kept.

Column: 40780_2016_Article_69.nxml--Gene
Caption: Characteristics of MTX-related enzyme gene and transporter polymorphisms are summarized in Table **4**  Summarized characteristics of MTX-related enzyme gene and transporter polymorphismsMTHFRTYMSRFC1rs1131596FPGSGGHrs3758149ABCB1ABCC2ABCG2
Genes (8): GGH, FPGS, RFC1, TYMS, ABCC2, ABCG2, MTHFR, ABCB1
